Paper: PMC8190596 (part 1 of 2)
Gene lists read by software from the paper's tables and supplementary files (Rummagene). Names were converted to human gene symbols, whatever the organism studied; row order is not kept.

Column: mmc2.xlsx-ETV6_mut-ETV6_mut
Caption: Data S1. List of all down- and upregulated genes in order of significance
Genes (973): AAR2, ABAT, ABI3, ABR, ACAD8, ACAP2, ACE, ACOXL, ACRBP, ACSL5, ACSS1, ACTR1B, ADAM10, ADAMTS4, ADAP1, ADCY6, ADM, ADM2, AFF2, AFG2A, AGGF1, AGL, AGPAT4, AHNAK, AHRR, AIF1, AK1, AK4, AKAP13, AKIRIN2, AKR1C1, ALAS2, ALDH1A2, ALDOA, ALKBH3, ALOX5, ALPK3, ALS2CL, AMFR, AMOTL2, ANGPT1, ANGPT2, ANK1, ANKRD27, ANKRD31, ANKRD37, ANKRD49, ANKRD50, ANKRD6, ANKRD9, ANO8, ANXA2, ANXA6, APBB2, APEX1, APOBEC3B, APOLD1, APTX, ARAP3, ARHGAP23, ARHGAP25, ARHGAP27, ARHGAP31, ARHGAP4, ARHGEF1, ARHGEF2, ARHGEF7, ARL11, ARL4A, ARMC9, ARMCX1, ARMCX4, ARPC3, ARRB2, ASNS, ATF3, ATP13A3, ATP13A4, ATP1B2, ATP2B4, ATP2C1, ATP7B, ATP8A2, ATP8B4, ATP9A, ATXN7L1, AURKA, B4GALNT3, BAIAP2L2, BCKDK, BCL9L, BCOR, BEX1, BFSP1, BHLHE40, BID, BIN1, BLM, BNIP3, BNIP3L, BPGM, BPIFB4, BRIX1, BRSK1, C11orf87, C16orf54, C1S, C1orf226, C2, C3orf52, CA3, CABLES1, CACHD1, CACNA1F, CACNB3, CALCOCO1, CALHM6, CALML4, CAMK2A, CAMK2D, CAMK2G, CAPN13, CASP4, CATSPERB, CAVIN1, CBLL1, CCDC159, CCDC3, CCDC9B, CCL2, CCN2, CCNB1, CD14, CD244, CD40, CD74, CD81, CD86, CD96, CDC20, CDC7, CDCA5, CDK18, CDR2L, CDYL2, CEACAM18, CEBPA, CELSR2, CENPN, CENPO, CENPP, CEP162, CEP20, CERK, CFAP36, CFAP92, CFH, CHAC2, CHADL, CHAMP1, CHCHD7, CILP2, CITED4, CLASP1, CLEC11A, CLEC12B, CLEC1B, CLEC4F, CLEC7A, CLHC1, CLN5, CLU, CMKLR2, CMTM7, CNN2, CNOT6L, CNTNAP1, COL1A2, COL25A1, COL2A1, COL4A1, COL4A2, COL5A1, COL6A1, COL6A3, COL6A5, CPA3, CPNE2, CPNE3, CPNE4, CPOX, CPQ, CRACR2B, CREB5, CREM, CRTAP, CRTC3, CRYL1, CSF1R, CSF2RB, CSF3R, CSPG4, CTNNB1, CTSZ, CTTNBP2, CUEDC1, CUL7, CXCL1, CXCL16, CXCL5, CXCL8, CYFIP1, CYTH4, CYTIP, CYYR1, DAPK2, DARS1, DBN1, DCANP1, DCHS1, DCUN1D4, DDIT3, DDIT4, DDX39A, DELE1, DENND6B, DGAT1, DGKG, DGKZ, DISP1, DNAAF19, DNAAF5, DNAJB6, DNASE1, DNM2, DOK4, DOK5, DOLPP1, DPP8, DPYSL2, DTNA, DUSP10, DUSP26, DUSP3, DUSP7, DYNLT3, DYNLT5, E2F7, EEF2KMT, EFHC2, EFNA1, EFS, EGFL7, EGFR, EGLN1, EGLN3, EHBP1L1, ELAPOR1, ELK3, ELMO1, ELOVL7, EMILIN2, ENG, ENGASE, ENKUR, ENO1, ENO2, EOGT, EPB41L2, EPB41L3, EPB42, EPHA5, EPN1, EPPK1, ERO1A, ESYT2, ETF1, ETFA, ETS1, EVA1C, EVI5L, EVL, EXD3, EXOC3L1, EXOC3L2, EXOC6B, EXOSC8, F13A1, F8, FABP6, FAM107B, FAM110B, FAM13A, FAM13B, FAM171A1, FAM50B, FAR1, FARP2, FAS, FASTKD5, FBXO42, FBXW7, FCGRT, FCHSD2, FECH, FER1L6, FES, FGD5, FGF11, FHL3, FHOD3, FILIP1L, FKBP1A, FKBP9, FLCN, FLRT2, FLT1, FLT4, FMNL1, FNDC11, FNDC4, FNIP2, FOXP2, FRMD4A, FUT8, G2E3, GABPB2, GABRE, GADD45B, GADD45G, GALNT12, GAPDH, GATA2, GATA4, GDF2, GFAP, GGTA1, GIMAP6, GIMAP8, GINM1, GIPR, GJC1, GLCCI1, GLUD2, GMNN, GNA15, GNAI2, GNAZ, GNB2, GNB5, GNG7, GOLGA8A, GOLGA8B, GP5, GPI, GPR35, GPSM3, GPX3, GRHL1, GRIK3, GRIK5, GRIN2A, GRK2, GRN, GSN, GUCY1A2, GYPE, H1-10, H2BC21, HBA2, HBE1, HBEGF, HBG2, HBZ, HCCS, HCK, HCN1, HDAC9, HDC, HEATR1, HECTD1, HEMGN, HERC2, HEXIM2, HIGD1A, HILPDA, HJURP, HJV, HK2, HLA-DRB1, HMBOX1, HMBS, HNF4A, HS6ST1, HSBP1L1, HSD11B1L, HSDL1, HSPE1, HYAL2, IFI27, IFI27L2, IFNB1, IFT22, IFT38, IFT70A, IGBP1, IGFBP2, IGFBP4, IL11RA, IL16, IL1RN, IL21R, IL2RB, IL33R, IL4R, INKA2, INPP4B, INPP5F, INSR, IQCE, IRF1, IRF2BP2, ITGA2, ITGA4, ITGA5, ITGB2, ITM2B, ITSN1, JAG2, JAML, JSRP1, JUP, KANK2, KBTBD8, KCNAB2, KCNAB3, KCNC2, KCNQ4, KCNS3, KDM3A, KDM4B, KDM4C, KEL, KIAA1217, KIF21B, KIF5A, KIF7, KIFC3, KIRREL1, KLF6, KLHDC8A, KLHDC8B, KRT18, KRT8, LAIR1, LAMC1, LARGE1, LARP6, LDHA, LEFTY1, LEP, LGALS8, LGI4, LIMA1, LIPE, LIPH, LLPH, LNP1, LNX1, LOX, LOXHD1, LOXL3, LPGAT1, LRIG1, LRP5, LRRC39, LRRC4, LRRFIP1, LRRN2, LRRN4, LSM4, LTBP2, LYVE1, LZTS2, MAMLD1, MAP10, MAP1S, MAP2K1, MAP3K11, MAP3K3, MAP4K2, MAPDA, MAPK12, MAPRE2, MCM10, MCM5, ME2, MEFV, MEI1, MEIS1, MEIS2, MEST, METTL16, METTL22, METTL24, MFSD6, MGA, MIF, MLLT11, MLLT6, MMP11, MMP14, MMP15, MNMIP1, MNS1, MPEG1, MPO, MPP7, MRO, MRPL37, MRPS9, MS4A3, MTF1, MTFR1L, MTNAP1, MYBPHL, MYCN, MYCT1, MYL9, MYO1C, MYO3B, MYO7A, NARF, NBPF10, NCF2, NCF4, NCKAP1L, NCKIPSD, NCOA4, NCS1, NDC80, NDRG1, NDRG2, NDUFA6, NEDD9, NEK11, NELFCD, NFATC2, NFATC4, NFIB, NGEF, NHSL1, NHSL2, NHSL3, NID2, NIFK, NINJ2, NIPA2, NIT2, NLGN1, NMNAT1, NOC3L, NOD1, NOS1AP, NOTCH1, NPC2, NPNT, NPR3, NR2F2, NR4A1, NR5A2, NRIP3, NRP1, NSMCE3, NSMF, NTAN1, NUDT22, NUP88, NYNRIN, OBSL1, ODC1, OLFML2A, OLFML2B, OLFML3, OPHN1, ORAI1, ORAI3, OSBP2, P4HA1, PAGR1, PAQR7, PARVB, PARVG, PAWR, PBX1, PCDH12, PCDH17, PDE2A, PDE3B, PDE4D, PDGFRA, PDK3, PEA15, PFAS, PFKL, PGLYRP4, PGM1, PGM2L1, PHEX, PHLDB1, PHTF2, PIK3CG, PIK3R3, PIKFYVE, PIM1, PISD, PITHD1, PKHD1L1, PLCB3, PLCB4, PLCL2, PLEKHA7, PLEKHG1, PLK2, PLK3, PLS3, PMAIP1, PNRC1, PODXL, POLE, POMGNT2, POU5F2, PPFIA4, PPL, PPM1F, PPP1R18, PPP1R37, PPP2R3A, PPP2R5A, PRDM5, PRG2, PRG3, PRKAA1, PRKCH, PRMT2IP, PRNP, PROCA1, PROKR1, PROS1, PRRT2, PRSS23, PRSS27, PRSS36, PSD3, PSMB7, PSRC1, PSTPIP2, PTCH1, PTGER3, PTGER4, PTGFRN, PTGR3, PTPN14, PTPRB, PTPRE, PTPRN2, PXDC1, QSOX2, RAB11FIP3, RAB11FIP5, RAB38, RAB3B, RAB3C, RACGAP1, RAI14, RALGAPA2, RAMAC, RANBP1, RAP1A, RAP1GAP, RARG, RASGEF1B, RASGRP4, RASL11A, RASSF4, RASSF5, RBM4, RBMS3, RBPMS2, RCAN3, RECK, REEP1, RELT, RENBP, REXO2, RFX2, RGCC, RGS10, RHBDL3, RHCE, RHD, RIMKLA, RIMOC1, RINL, RIPOR1, RLF, RMC1, RNASEH2A, RNASET2, RNF157, RNF34, RNPEP, RO60, ROBO1, RPS6KA3, RPS6KC1, RRAGC, RRM2, RRM2B, RSPH1, RTL8B, RTTN, RYR1, SAAL1, SACS, SAMD14, SASH1, SCAMP5, SCARF1, SCRN2, SDC4, SDCCAG8, SDHC, SEC14L5, SEC16B, SELL, SEMA3G, SEMA4D, SEMA6A, SEPHS1, SEPTIN4, SEPTIN7, SEPTIN9, SERPINB6, SETD6, SETMAR, SFRP1, SH2D3C, SH3BP2, SH3BP4, SH3GL3, SH3PXD2A, SH3RF3, SH3TC2, SHANK1, SHANK2, SHE, SIAE, SIDT1, SIGLEC11, SIGLEC12, SIGLEC16, SIGLEC7, SIGLEC8, SIGLEC9, SIPA1, SIRAL2, SIRPA, SKA1, SLAMF6, SLC10A3, SLC11A1, SLC16A3, SLC16A5, SLC18A3, SLC25A4, SLC26A11, SLC27A3, SLC29A3, SLC30A1, SLC30A2, SLC34A2, SLC35B4, SLC35D3, SLC37A3, SLC38A6, SLC3A2, SLC44A1, SLC4A1, SLC5A6, SLC6A1, SLC7A11, SLC8A3, SLC9A1, SLCO2A1, SLCO2B1, SLFN11, SLIRP, SLITRK4, SMAD6, SMIM10L2A, SMYD3, SNPH, SNRK, SNRNP27, SORT1, SOS1, SOX11, SOX12, SP6, SPANXN4, SPATC1, SPIRE1, SPNS2, SPRY1, SPTA1, SPTBN1, SRC, SRL, SRXN1, ST6GALNAC6, STAB1, STAC3, STAM2, STK11, STK17A, STK26, STK36, STK39, STRA6, STX1B, STXBP5L, SUCLA2, SUFU, SULF2, SUPT4H1, SUPV3L1, SVIP, SWAP70, SYNE1, SYNGR2, SYT5, TANC1, TANC2, TANK, TBC1D8B, TBC1D9, TBX18, TBX4, TCAF1, TCEANC, TCIRG1, TDRP, TECPR2, TEK, TENT5B, TEP1, TESC, TESPA1, TEX264, TFPI2, TGFBI, TGFBR2, TGM5, TIMM8B, TIMP2, TLNRD1, TLR2, TMEM109, TMEM131, TMEM140, TMEM150C, TMEM158, TMEM198, TMEM203, TMEM273, TMEM63B, TMEM94, TNFAIP2, TNFAIP3, TNFRSF1B, TNFSF13, TNIP2, TNK2, TNNC2, TNNI3, TNS1, TNS2, TOR4A, TPSB2, TRAF4, TRAPPC4, TREML1, TRHDE, TRIM67, TRIM8, TRMO, TRMT44, TRMT5, TRPS1, TSHZ1, TSNAX, TSPAN18, TSPAN2, TSPAN7, TTC39C, TTC7A, TTLL7, TUBAL3, TUBB6, TULP4, TXNRD1, TXNRD3, UEVLD, UNC13A, UNC45B, UPB1, URB1, URB2, USP2, USP49, USPL1, UTP14A, VAMP5, VAT1, VEGFA, VGLL4, VIM, VLDLR, VMP1, VNN1, VPS29, VPS54, VWA1, WAS, WDFY3, WDR4, WDR54, WDR62, WFDC1, WFIKKN2, WNK1, WNT5A, WWC2, YES1, YPEL4, YWHAQ, ZBTB24, ZG16B, ZGLP1, ZKSCAN5, ZMIZ1, ZNF100, ZNF136, ZNF160, ZNF221, ZNF224, ZNF292, ZNF395, ZNF415, ZNF467, ZNF469, ZNF528, ZNF594, ZNF618, ZNF622, ZNF708, ZNF710, ZNF836, ZNF844, ZNF85, ZWINT, ZZEF1

Column: mmc2.xlsx-ETV6mut_mut-ETV6mut_mut
Caption: Data S1. List of all down- and upregulated genes in order of significance
Genes (2409): ABCA10, ABCA6, ABCA7, ABCA9, ABCB11, ABCB6, ABCB7, ABCD4, ABCG1, ABCG2, ABHD12, ABHD14B, ABHD8, ABI2, ABI3, ABLIM1, ABLIM3, ABO, ABR, ABTB3, ACAD11, ACAD8, ACAP2, ACCS, ACCSL, ACE, ACHE, ACKR2, ACOT11, ACOT7, ACOX1, ACOXL, ACP2, ACRBP, ACSF2, ACSM1, ACSM3, ACSS1, ACTA2, ACTR10, ACTR3, ACTR3B, ACVR1B, ADA2, ADAMTS1, ADAMTS10, ADAMTS4, ADAMTS7, ADAP1, ADAR, ADCK5, ADCY3, ADGRA2, ADGRG5, ADM, ADORA3, AEN, AFAP1L1, AFAP1L2, AFDN, AFF2, AGAP1, AGBL3, AGGF1, AGPAT4, AGPAT5, AGRN, AHNAK, AIF1, AIFM2, AJM1, AK1, AK4, AK5, AKAP12, AKAP13, AKIRIN1, AKIRIN2, AKNA, AKR1B10, AKR1C1, AKR1C8, ALAS2, ALCAM, ALDH1A1, ALDH1A2, ALDH1L2, ALDOA, ALDOC, ALKBH2, ALKBH3, ALKBH5, ALOX12, ALOX5, ALPK3, AMD1, AMFR, AMIGO2, AMMECR1, AMOTL1, AMOTL2, AMPD2, AMPD3, ANAPC5, ANGPT2, ANK1, ANKRD10, ANKRD13D, ANKRD27, ANKRD28, ANKRD30BL, ANKRD33B, ANKRD37, ANKRD45, ANKRD49, ANKRD50, ANKRD6, ANKRD9, ANKZF1, ANO10, ANO6, ANO9, ANTXR2, ANXA4, AOPEP, AP1AR, AP1B1, AP1G2, AP1S2, AP2B1, APBA2, APBB2, APEX1, APLNR, APOBEC3B, APOBEC3C, APOBEC3F, APOBEC3G, APOBR, APOL1, APOLD1, AR, ARAP3, ARHGAP23, ARHGAP25, ARHGAP30, ARHGAP31, ARHGAP4, ARHGAP42, ARHGAP9, ARHGEF1, ARHGEF15, ARHGEF17, ARHGEF2, ARHGEF5, ARHGEF7, ARL11, ARL13B, ARL15, ARL3, ARL4A, ARL6IP1, ARLN, ARMC2, ARMC9, ARMCX1, ARMCX4, ARMCX6, ARPC3, ARPIN, ARRB2, ARRDC2, ARRDC3, ASAP3, ASH2L, ASNS, ATF3, ATOSA, ATP10A, ATP13A4, ATP1B2, ATP2B1, ATP2B4, ATP2C1, ATP6V0C, ATP6V1B2, ATP7B, ATP8A2, ATP8B3, ATRN, AZU1, B2M, B4GALNT3, BAALC, BAG3, BAHCC1, BAIAP2, BAIAP2L2, BASP1, BATF, BBOF1, BCAN, BCAR1, BCKDK, BCL2, BCL9L, BCOR, BCORL1, BCR, BEGAIN, BEND2, BEND7, BEST3, BEX1, BFSP1, BHLHE40, BICDL2, BID, BIK, BIN1, BIRC3, BIRC7, BLVRA, BLVRB, BLZF1, BMP10, BNIP3, BNIP3L, BNIP5, BOC, BPGM, BPI, BPIFB3, BPIFB4, BRPF3, BRSK1, BTBD1, BTBD3, BTBD6, BTN3A1, BTN3A2, BUB1, BZW1, C11orf87, C12orf75, C12orf76, C16orf54, C17orf58, C1GALT1, C1QTNF6, C1S, C1orf21, C1orf226, C2orf76, C3orf52, C8orf88, CA2, CABIN1, CABLES1, CACFD1, CACHD1, CACNA1F, CACNA2D2, CACNA2D3, CACNB1, CACNB3, CACNG8, CADPS2, CALB1, CALCOCO1, CALCRL, CALHM6, CALML4, CAMK2A, CAMK2D, CAMK2G, CAMSAP1, CAPN13, CAPN2, CARD8, CARHSP1, CARS1, CARS2, CASKIN2, CASP2, CASP4, CASP6, CAVIN1, CBLB, CCDC28A, CCDC3, CCDC50, CCDC57, CCDC61, CCDC8, CCDC80, CCDC9B, CCL2, CCM2L, CCN2, CCNDBP1, CCNG1, CCNP, CCSAP, CCSER2, CD14, CD151, CD1C, CD24, CD244, CD28, CD300A, CD33, CD34, CD37, CD40, CD40LG, CD44, CD58, CD59, CD6, CD68, CD74, CD81, CD82, CD86, CD93, CD96, CDC16, CDC37, CDC42EP1, CDC42EP2, CDC5L, CDH23, CDH5, CDHR1, CDK18, CDK5RAP2, CDK6, CDKAL1, CDKN1C, CDKN2B, CDR2, CDR2L, CDYL2, CEACAM1, CEACAM18, CEBPA, CECR2, CEL, CELF2, CELF6, CELSR2, CELSR3, CEMIP, CEMIP2, CENPB, CENPV, CEP162, CEP170, CEP20, CEP250, CEP44, CERK, CERS6, CERT1, CFAP210, CFAP298, CFAP36, CFAP43, CFAP46, CFAP92, CFH, CFLAR, CGRRF1, CHAF1B, CHAMP1, CHCHD7, CHD4, CHD6, CHIT1, CHST15, CIAO2A, CILP2, CIMIP7, CIROZ, CITED4, CKB, CLASP1, CLC, CLCN4, CLDN15, CLDN3, CLDND1, CLEC11A, CLEC12B, CLEC4F, CLEC5A, CLHC1, CLIC5, CLIP1, CLN6, CLN8, CLU, CMKLR2, CMTM7, CMYA5, CNBP, CNN1, CNN2, CNOT12, CNOT6L, CNPY4, CNTNAP1, CNTROB, COA6, COCH, COL1A2, COL2A1, COL5A1, COL6A1, COL6A2, COL6A3, COL6A5, COPS9, COTL1, COX6C, CPA3, CPAP, CPEB2, CPEB4, CPED1, CPNE2, CPNE3, CPNE7, CPOX, CPQ, CRACR2B, CRB1, CREB3, CREB3L1, CREB5, CREG1, CREM, CRIP2, CRIPTO, CRISPLD1, CRTAP, CRY2, CRYBG3, CRYL1, CRYZ, CSF1R, CSF2RB, CSF3R, CSGALNACT2, CSNK1E, CTBP2, CTCFL, CTHRC1, CTNND1, CTNS, CTSF, CTTNBP2, CUEDC1, CUL7, CX3CR1, CXCL1, CXCL10, CXCL11, CXCL16, CXCL5, CXCL8, CXCR3, CXXC5, CYB561D1, CYFIP1, CYFIP2, CYLD, CYP2S1, CYREN, CYS1, CYTH4, CYYR1, DAB2IP, DAPK2, DARS1, DBI, DCHS1, DCTN4, DCUN1D3, DCUN1D4, DDAH2, DDHD1, DDHD2, DDIT3, DDIT4, DDX39A, DDX3Y, DDX60, DELE1, DENND1A, DENND2B, DEPDC5, DERA, DERL3, DESI1, DGAT1, DGAT2L6, DGCR2, DGKD, DGKG, DGKZ, DHCR7, DHRS11, DHRS9, DHX30, DHX34, DHX58, DISP1, DLL4, DLX2, DMXL2, DNAAF9, DNAH2, DNAH9, DNAJB2, DNAJB5, DNASE1, DNM2, DOCK10, DOCK3, DOCK4, DOCK6, DOK4, DOK5, DOLPP1, DPEP1, DPEP2, DPPA4, DPYSL2, DRAP1, DRC9, DRP2, DSC2, DSEL, DSTN, DTNA, DUSP10, DUSP14, DUSP26, DUSP3, DUSP7, DVL3, DYNLT1, DYNLT3, DYNLT5, DYRK1A, DYRK2, DYRK3, DYSF, E2F6, E2F7, EAF2, EBF3, ECE1, ECH1, EDA2R, EEF1A1, EEF1AKMT1, EEF1B2, EEF1G, EEF2, EFCAB11, EFCAB13, EFCC1, EFNA1, EFNA3, EFNB2, EFS, EGFL7, EGLN1, EGLN3, EHBP1, EID2B, EIF2A, EIF2AK2, EIF2S3, EIF3E, EIF3H, EIF3L, EIF4B, EIF4E3, ELAPOR1, ELK3, ELL2, ELMO1, ELMO2, ELOVL5, ELOVL7, EMC4, EMILIN2, ENG, ENGASE, ENO1, ENO2, ENTPD1, ENTREP2, EOGT, EPB41L2, EPB41L3, EPB41L4A, EPB42, EPC2, EPGN, EPHA2, EPHA5, EPHB1, EPHB3, EPN1, EPPK1, EPX, EREG, ERG, ERO1A, ERRFI1, ESRRB, ETFA, ETS1, ETV5, ETV7, EVA1B, EVA1C, EVL, EXOC3L1, EXOC3L2, EXOC6B, EXOSC8, F2RL2, F8, FAH, FAM107B, FAM110B, FAM117B, FAM13B, FAM161A, FAM162A, FAM171A1, FAM186B, FAM194C, FAM219A, FAM43A, FAM89A, FAM91A1, FANCA, FANCG, FAP, FAR1, FARP2, FAS, FASN, FASTKD5, FBLN2, FBN2, FBXL14, FBXL4, FBXL8, FBXO10, FBXO30, FBXO32, FBXO38, FBXO39, FBXO8, FBXW4, FCGR2A, FCGR3A, FCGRT, FCHO1, FCHSD2, FECH, FEM1C, FER1L6, FERMT2, FES, FGD5, FGF11, FGF13, FGF2, FGFR1, FGFRL1, FHDC1, FHL1, FHL3, FHOD3, FIGN, FIGNL2, FILIP1L, FKBP1A, FKBP9, FLAD1, FLCN, FLI1, FLOT2, FLRT2, FLRT3, FLT1, FLT4, FLVCR2, FLYWCH2, FMNL1, FMNL2, FMOD, FN3K, FNDC10, FNDC3B, FNIP2, FOLR2, FOXO1, FOXO3, FOXP1, FOXP2, FRAT2, FRMD4A, FRY, FSIP2, FTH1, FTL, FUT4, FZD7, G2E3, GABPB2, GABRE, GABRQ, GADD45B, GADD45G, GALK1, GALNT1, GALNT12, GALNT5, GALNT6, GAPDH, GAS1, GAS2L1, GAS6, GASK1B, GATA2, GATA3, GATA4, GATD3, GBE1, GBP1, GBP3, GBP5, GCKR, GCOM1, GDF15, GDF2, GFAP, GGTA1, GIMAP6, GIMAP8, GINM1, GIPR, GJA5, GJC1, GK, GLB1, GLB1L, GLCCI1, GLI3, GLIS3, GLMN, GLOD5, GLP1R, GLUD2, GM2A, GMFG, GMIP, GMPS, GNAI1, GNAI2, GNAO1, GNB2, GNG7, GNLY, GNPTAB, GOLGA2, GOLGA8A, GOLGA8B, GOLM1, GPAT4, GPATCH11, GPI, GPLD1, GPR158, GPR176, GPR183, GPR35, GPR4, GPR55, GPR63, GPSM3, GPX3, GPX7, GRAMD2B, GRAP, GRB10, GRHL1, GRIK3, GRIK4, GRIK5, GRIN1, GRIN2A, GRIN2D, GRK2, GRN, GSDMD, GSN, GTF3C5, GTF3C6, GUCY1A1, GUCY1A2, GUCY1B1, H1-10, H2AC16, H2BC11, H2BC21, H3C4, H4C4, H4C6, HADHA, HAP1, HAUS4, HBA1, HBA2, HBB, HBD, HBE1, HBG1, HBG2, HBZ, HCCS, HCK, HCN1, HCN3, HDAC4, HDAC7, HDAC9, HDC, HDDC2, HECTD1, HECTD4, HEG1, HERC2, HERC3, HERC6, HES1, HEY2, HFE, HFM1, HGSNAT, HID1, HIGD2A, HILPDA, HIP1, HIVEP1, HJURP, HJV, HK2, HK3, HLA-B, HLA-C, HLA-DOB, HLX, HMBOX1, HMCN2, HMG20A, HMGA2, HNF4A, HNRNPA0, HNRNPLL, HOMEZ, HOPX, HOXB9, HPCAL1, HPD, HPS1, HPS4, HPS5, HPS6, HPSE, HRAS, HS6ST1, HSD11B1L, HSD17B10, HSD17B3, HSDL1, HSPA6, HSPB1, HSPB8, HSPBAP1, HTATIP2, HTT, HYAL2, HYCC1, ICA1, IDI1, IDNK, IDS, IFI16, IFI27, IFI27L1, IFI27L2, IFI44, IFI44L, IFI6, IFIT1B, IFIT2, IFIT3, IFIT5, IFITM1, IFITM3, IFRD1, IFT22, IFT38, IFT70A, IGBP1, IGDCC3, IGFBP2, IGFBP4, IGFBP5, IGSF11, IHO1, IKZF5, IL11RA, IL15, IL16, IL18BP, IL18RAP, IL21R, IL2RB, IL32, IL33R, IL4R, IL6R, ILDR2, IMP3, INKA2, INO80C, INPP1, INPP4B, INPP5F, INSIG2, INSM2, INSR, INSRR, INTS3, IPMK, IPO8, IQGAP1, IQGAP2, IQSEC2, IRF1, IRF2BPL, IRF9, IRGQ, IRS1, ISCA1, ISCA2, ISG20, ITFG1, ITGA2, ITGA4, ITGA5, ITGAV, ITM2B, ITPRIPL2, ITSN1, IVD, JAG1, JAKMIP2, JAML, JSRP1, JUND, JUP, KANK1, KANK2, KANSL1L, KANSL3, KATNAL1, KATNAL2, KBTBD8, KCNA3, KCNAB2, KCNC2, KCND2, KCND3, KCNH7, KCNJ15, KCNJ4, KCNK6, KCNK7, KCNMB3, KCNN1, KCNN3, KCNQ4, KCTD12, KCTD2, KDM2B, KDM3A, KDM4B, KDM4C, KEL, KIAA1217, KIF21B, KIF26B, KIF5A, KIF7, KIF9, KIRREL1, KIT, KITLG, KLF1, KLF13, KLF15, KLF6, KLHDC8A, KLHDC8B, KLHL20, KLHL21, KLHL3, KLHL31, KLHL4, KMT2C, KNDC1, KPNA4, KRABD3, KRABD4, KRT18, KRT8, KY, LAMB1, LAMC1, LANCL3, LAP3, LAPTM5, LARGE1, LARP4, LARP6, LATS2, LBH, LCMT2, LDHA, LDLR, LDLRAD4, LDLRAP1, LENG9, LEP, LETMD1, LGALS3, LGALS8, LGALSL, LGR4, LGR6, LIMA1, LIMD2, LIMK2, LIN28A, LIN54, LIPE, LIPH, LLGL2, LMLN, LMNTD2, LMO4, LMTK3, LNP1, LNX1, LONP1, LOX, LOXHD1, LOXL1, LPAR6, LPCAT2, LPGAT1, LPIN2, LRAT, LRBA, LRCH1, LRFN1, LRG1, LRIG1, LRP4, LRP5, LRP6, LRP8, LRRC10, LRRC23, LRRC39, LRRC4, LRRC4B, LRRC7, LRRC70, LRRC71, LRRC8C, LRRFIP1, LRRK1, LRRN2, LRRN4, LRTM1, LSM4, LSR, LTBP2, LUZP1, LXN, LY6E, LY6G6F, LYSMD2, LYVE1, LZTS2, M1AP, MAB21L1, MAB21L2, MACIR, MACROD1, MAFA, MAFG, MAG, MAGI2, MAGOHB, MAML2, MAMLD1, MAN1A1, MAN2A2, MAN2C1, MAOA, MAP10, MAP1A, MAP1S, MAP2K1, MAP3K11, MAP3K12, MAP3K20, MAP3K3, MAP3K5, MAP3K7CL, MAP3K8, MAP4K4, MAP7D2, MAPDA, MAPK10, MAPK12, MAPK13, MAPK4, MAPK6, MAPKAPK2, MAPRE2, MAPRE3, MATK, MBD4, MBIP, MBNL3, MBP, MCC, MCF2L2, MCM10, MCM5, MCM6, MCUR1, MDM2, ME2, MED10, MED13, MED16, MED20, MED26, MEF2C, MEGF6, MEGF9, MEIS2, MEIS3, MELTF, MEST, METTL24, METTL4, MFN2, MFSD1, MGAM, MGLL, MIB2, MICAL2, MICALL1, MIF, MIGA2, MINDY1, MITF, MLLT11, MLLT6, MMP1, MMP14, MMP15, MMP24, MMRN2, MN1, MNMIP1, MOAP1, MOB1A, MORC3, MOV10, MPDZ, MPEG1, MPI, MPO, MPPE1, MPPED2, MPZ, MPZL3, MRAP2, MRC1, MRC2, MREG, MRFAP1L1, MRO, MRPL48, MRPS5, MRTFA, MS4A3, MSANTD3, MSN, MSRB3, MST1, MSX1, MTARC1, MTFP1, MTFR1L, MTHFD2, MTMR1, MTMR10, MTMR11, MTMR12, MTNAP1, MTUS1, MXD1, MXI1, MYB, MYBPH, MYBPHL, MYCN, MYCT1, MYEOV, MYH10, MYL6, MYL9, MYO10, MYO18A, MYO1C, MYO1D, MYO1E, MYO1F, MYO3B, MYO7A, MYOF, MYT1, MYT1L, MYZAP, NACA, NACC2, NADK2, NAGA, NAMPT, NAPA, NAPB, NAPEPLD, NARF, NAV1, NAV2, NBPF10, NBPF15, NBPF4, NBPF8, NCF2, NCF4, NCKAP1L, NCKIPSD, NCOA1, NCOA4, NCOA7, NCR1, NDRG1, NDRG2, NDUFA6, NDUFB9, NDUFS2, NECAP2, NECTIN3, NEDD9, NEK11, NEK7, NELFCD, NEO1, NEURL1B, NFAT5, NFATC2, NFATC3, NFATC4, NFE2L3, NFKBIB, NFKBIL1, NGEF, NHERF2, NHSL1, NHSL2, NHSL3, NIBAN1, NINJ1, NINJ2, NKAP, NKD1, NLRC5, NLRP1, NME1, NMNAT1, NOD2, NOP53, NOS1AP, NOSTRIN, NOTCH1, NOTCH2, NOVA2, NPC1, NPC1L1, NPC2, NPDC1, NPHS1, NPIPB3, NPNT, NPR3, NPRL2, NR1D1, NR1D2, NR2F2, NR2F6, NR4A1, NR4A3, NR5A2, NR6A1, NRBF2, NRIP3, NRP2, NRROS, NSG1, NSMCE3, NSMF, NT5C2, NT5C3A, NTAN1, NTN1, NTNG2, NTPCR, NUAK2, NUDT18, NUP160, NUTF2, NXF3, NXPE3, NYNRIN, OASL, OAT, OAZ2, OBSCN, ODC1, OLA1, OLFM2, OLFML2B, OLFML3, OPHN1, OPLAH, OPN3, OPTN, OR1J2, OR2AT4, OR2B6, ORAI1, ORAI3, ORC2, OSBP2, OSBPL3, OSBPL6, OTUD5, OTULINL, OVGP1, OXA1L, OXER1, OXTR, P2RX4, P2RX7, P2RY12, P3H2, P4HA1, P4HA2, PAGR1, PAPPA, PAPSS1, PAQR7, PARD3B, PARP14, PARVG, PATJ, PATL2, PAWR, PBX1, PBX4, PCDH12, PCDH17, PCDH9, PCED1B, PCLO, PCMTD2, PCNX2, PCYT1B, PDE10A, PDE1B, PDE2A, PDE3B, PDE4B, PDE4D, PDE4DIP, PDGFA, PDGFD, PDGFRA, PDK1, PDK3, PDLIM7, PDZD2, PDZD4, PEA15, PEAK1, PELO, PEPD, PEX6, PFKFB4, PFKL, PFKP, PFN1, PFN2, PGAM1, PGF, PGK1, PGLYRP4, PGM1, PGM2L1, PGRMC1, PHACTR3, PHC1, PHF2, PHGDH, PHLDA3, PHLDB1, PHLPP2, PHTF2, PI4K2A, PI4K2B, PIAS2, PIEZO1, PIGK, PIGM, PIGO, PIK3C2B, PIK3CG, PIK3IP1, PIK3R3, PIKFYVE, PIM1, PIP4K2C, PIP4P2, PIP5K1B, PISD, PITHD1, PITPNA, PITPNC1, PITPNM2, PJA1, PKHD1L1, PKIA, PKM, PLA2G12A, PLA2G4A, PLA2G6, PLAAT4, PLAU, PLB1, PLCB2, PLCB4, PLCD1, PLCG1, PLCH1, PLCL2, PLD1, PLD6, PLEKHA7, PLEKHB1, PLEKHF2, PLEKHG1, PLEKHJ1, PLEKHO1, PLK2, PLPP7, PLPPR3, PLS3, PLSCR1, PLSCR4, PLVAP, PLXNA3, PLXNB3, PLXNC1, PLXND1, PMAIP1, PMEL, PMEPA1, PMPCB, PMS2, PNKD, PNP, PNRC1, POFUT4, POLE, POLE2, POLI, POLM, POLR1D, POM121C, POMGNT2, POMT1, POTEE, POTEJ, POU5F2, PPARGC1B, PPCDC, PPDPF, PPFIA4, PPL, PPM1F, PPM1K, PPM1M, PPP1CB, PPP1R13B, PPP1R13L, PPP1R15A, PPP1R16B, PPP1R18, PPP1R37, PPP1R3G, PPP1R9B, PRDM1, PREX1, PRG2, PRG3, PRICKLE2, PRKAA1, PRKAR1B, PRKCH, PRKCQ, PRKCZ, PRKD2, PRKG1, PRMT2, PRMT2IP, PRNP, PROCA1, PROCR, PROKR1, PROS1, PRPSAP1, PRR29, PRR7, PRRG1, PRRT2, PRSS23, PRSS36, PRTFDC1, PRUNE1, PRX, PRXL2A, PSAT1, PSD3, PSMA3, PSMA6, PSMB8, PSMB9, PSMC3, PSMD2, PSME2, PSRC1, PSTPIP1, PSTPIP2, PTCH1, PTDSS1, PTDSS2, PTGDR2, PTGER3, PTGFRN, PTGR3, PTGS2, PTH2, PTP4A1, PTP4A2, PTPN4, PTPRB, PTPRD, PTPRE, PTPRF, PTPRG, PTPRM, PTPRN, PTPRN2, PXDC1, PXN, PYCR1, PYGB, QRICH2, QSOX2, RAB11FIP3, RAB11FIP5, RAB13, RAB26, RAB31, RAB38, RAB39B, RAB3A, RAB3C, RAB3IL1, RAB6B, RAB8A, RACK1, RAI1, RALGAPA2, RANBP10, RANBP3L, RAP1A, RAP1GAP, RAP1GAP2, RAPGEF5, RARA, RASA3, RASGEF1B, RASGRF2, RASGRP1, RASGRP2, RASGRP4, RASL11A, RASSF1, RASSF5, RASSF7, RBAK, RBM28, RBM4, RBM43, RBMS1, RBMX, RBPJ, RBPMS2, RCAN1, RCN1, RCOR1, REC8, RECK, RELB, RELN, RELT, REM1, RENBP, RESF1, REXO2, RFLNB, RGL1, RGS14, RGS19, RGS20, RGS9BP, RHBDD1, RHBDL3, RHCE, RHD, RHOBTB1, RHOBTB3, RHOF, RHOG, RHOJ, RHOU, RHPN1, RICTOR, RILPL1, RIMKLA, RIMKLB, RIMOC1, RIMS3, RINL, RIPOR1, RLF, RMND1, RNASET2, RND1, RNF113A, RNF130, RNF141, RNF144A, RNF146, RNF157, RNF168, RNF19B, RNF2, RNF20, RNF213, RNF216, RNF25, RNF34, RNF44, RNH1, RNPEP, RO60, ROBO1, ROBO2, RPA1, RPH3AL, RPL13, RPL13A, RPL14, RPL22, RPL23, RPL23A, RPL24, RPL26, RPL29, RPL3, RPL4, RPL5, RPL7, RPLP0, RPN1, RPRD2, RPS14, RPS23, RPS24, RPS29, RPS3, RPS3A, RPS4X, RPS4Y1, RPS6, RPS6KC1, RPS7, RRAGB, RRAGC, RRAGD, RRAS2, RRM2B, RRP8, RSPH1, RSPH3, RTKN, RTL5, RTL8B, RTN1, RTN4IP1, RUBCN, RUFY1, RUFY4, RUNX1T1, RUNX2, RWDD1, RXRA, RYK, RYR1, RYR2, S100Z, SACK1A, SAMD1, SAMD14, SAMD9, SASH1, SASH3, SBF2, SCAMP5, SCAPER, SCARF1, SCFD2, SCGN, SCIN, SCRN2, SDC3, SDC4, SDCCAG8, SDE2, SEC14L5, SEC16B, SEC31B, SEL1L, SELENBP1, SELENOP, SEMA3F, SEMA3G, SEMA4C, SEMA4D, SEMA5A, SEMA6A, SEMA7A, SENP5, SEPHS2, SEPTIN9, SERPINB6, SERPINF2, SERTAD2, SESN3, SETBP1, SETD3, SFI1, SFMBT2, SFRP1, SFT2D1, SFXN1, SGK2, SGMS1, SGSH, SH2D3C, SH2D4B, SH3BGRL2, SH3BP1, SH3BP2, SH3BP4, SH3BP5L, SH3GL3, SH3KBP1, SH3PXD2A, SH3PXD2B, SH3RF3, SH3TC1, SHANK1, SHANK2, SHANK3, SHC1, SHE, SHFL, SIGLEC11, SIGLEC12, SIGLEC16, SIGLEC6, SIGLEC7, SIGLEC9, SINHCAF, SIPA1, SIPA1L3, SIRAL2, SIRPA, SLAMF6, SLC10A3, SLC11A2, SLC12A6, SLC15A2, SLC16A1, SLC16A13, SLC16A3, SLC16A5, SLC18A2, SLC18A3, SLC18B1, SLC22A1, SLC22A16, SLC23A2, SLC25A17, SLC25A4, SLC26A11, SLC26A2, SLC26A6, SLC27A3, SLC27A4, SLC28A3, SLC29A3, SLC2A1, SLC2A10, SLC2A13, SLC2A5, SLC30A1, SLC30A2, SLC35B4, SLC35C1, SLC35D1, SLC37A3, SLC38A12, SLC38A5, SLC38A6, SLC39A8, SLC3A2, SLC43A2, SLC44A1, SLC49A3, SLC4A1, SLC4A11, SLC4A4, SLC4A8, SLC5A10, SLC66A2, SLC6A15, SLC6A16, SLC7A1, SLC7A11, SLC9A1, SLC9C2, SLCO2A1, SLCO2B1, SLCO4A1, SLFN12, SLIRP, SLITRK4, SLITRK6, SLX4, SMAD3, SMAD6, SMAP1, SMCR8, SMG1, SMG7, SMIM10L2A, SMIM24, SMIM3, SMIM30, SMOX, SMURF2, SMYD3, SMYD4, SNAPC1, SNCA, SNCG, SNN, SNPH, SNRK, SNRNP27, SNX24, SNX27, SNX29, SNX30, SNX33, SOCS1, SORT1, SOS1, SOX11, SOX12, SOX18, SOX4, SP110, SP2, SP6, SPAG1, SPAG4, SPANXN4, SPATA13, SPATC1, SPATS2L, SPECC1, SPG11, SPHK1, SPI1, SPIDR, SPIRE1, SPN, SPNS2, SPOCD1, SPON1, SPP1, SPPL3, SPRED2, SPRY1, SPRY2, SPRYD7, SPSB4, SPTA1, SPTAN1, SPTBN1, SQOR, SRBD1, SRD5A3, SRGAP2, SRGN, SRL, SRRD, SRXN1, SS18L1, SSBP4, SSC5D, SSX2IP, ST3GAL4, ST3GAL5, ST3GAL6, ST6GALNAC1, ST6GALNAC3, ST6GALNAC4, ST6GALNAC6, ST7, ST8SIA5, STAB1, STAC3, STARD10, STARD8, STARD9, STAT1, STAT2, STAT6, STC2, STEAP1B, STEAP4, STK10, STK11, STK17A, STK26, STK3, STK36, STK39, STOM, STON2, STPG2, STRA6, STX11, STX17, STX18, STX1A, STX2, STX7, STXBP5L, STYK1, SUCLG1, SUCNR1, SUFU, SULF2, SUOX, SUV39H1, SVIP, SWAP70, SWT1, SYNE1, SYNE2, SYNGR2, SYNM, SYNPO, SYP, SYT5, TAF1, TAF1B, TANC1, TANC2, TANGO2, TANK, TAP1, TAP2, TARS2, TBC1D10C, TBC1D13, TBC1D20, TBC1D22B, TBC1D2B, TBC1D5, TBC1D8B, TBC1D9, TBC1D9B, TBCD, TBCEL, TBKBP1, TBL1X, TBX18, TBX4, TCAF1, TCEAL1, TCEAL4, TCEAL8, TCEANC, TCHH, TDRD10, TDRD7, TEAD2, TECTA, TEK, TENT5B, TESC, TEX10, TEX264, TFAP2A, TFPI2, TFR2, TFRC, TGFB1I1, TGFBI, TGM5, THBD, THUMPD1, THUMPD2, TIA1, TIAM2, TICAM1, TIE1, TIMM8B, TIMP1, TLCD4, TLNRD1, TLR2, TM2D1, TM6SF1, TMBIM1, TMC6, TMC8, TMEM106C, TMEM109, TMEM131, TMEM140, TMEM150C, TMEM156, TMEM184B, TMEM204, TMEM233, TMEM273, TMEM38B, TMEM45A, TMEM51, TMEM60, TMEM62, TMEM63A, TMEM64, TMEM67, TMEM74B, TMEM86A, TMEM87B, TMEM8B, TMEM9, TMEM91, TMEM94, TMOD2, TMPPE, TMX3, TNFAIP1, TNFAIP2, TNFAIP3, TNFRSF10D, TNFRSF14, TNFRSF1A, TNFRSF1B, TNFRSF21, TNFRSF9, TNFSF13, TNFSF13B, TNFSF4, TNIP2, TNNC2, TNNI2, TNNI3, TNRC18, TNS1, TNS2, TNS3, TOMM5, TOMM7, TOMM70, TOP1MT, TOP3A, TOP6BL, TOR4A, TP53BP2, TP53I3, TPBG, TPI1, TPM1, TPM2, TPM4, TPPP, TPSB2, TPT1, TRAF3, TRAF5, TRAF6, TRAFD1, TRAM2, TRAPPC3, TRARG1, TRHDE, TRIB1, TRIB3, TRIM22, TRIM24, TRIM27, TRIM38, TRIM54, TRIM69, TRIM8, TRMT10A, TRPS1, TRPV5, TSC22D1, TSEN54, TSHZ1, TSPAN13, TSPAN14, TSPAN15, TSPAN33, TSPAN7, TTC14, TTC28, TTC39B, TTC39C, TTC4, TTC7A, TTF1, TTI2, TTLL5, TTLL7, TTYH2, TUBA1A, TUBA4A, TUBAL3, TUBB1, TUBB6, TULP4, TXLNB, TXNRD1, TXNRD3, TYMP, TYRO3, UBAC1, UBALD2, UBE2F, UBE2H, UBE2L6, UBL3, UBL5, UBOX5, UBQLN3, UBQLN4, UBTF, UBXN8, UCN, UEVLD, UFL1, UFSP2, UNC119, UNC13A, UNC45B, UPB1, UPF2, UPF3A, UPK1A, UPRT, UQCRB, UQCRC2, UQCRHL, URI1, USHBP1, USP1, USP2, USP21, USP27X, USP36, USP49, UST, UTP18, UXS1, VAMP1, VAMP5, VAMP8, VANGL1, VANGL2, VASH1, VASN, VAT1, VAV1, VCAN, VCP, VDAC1, VEGFA, VEPH1, VGLL4, VIL1, VILL, VIM, VLDLR, VMP1, VNN1, VOPP1, VPS26C, VPS51, VPS54, VPS9D1, VSIG10L, VWA1, VWA5A, WARS1, WAS, WASF1, WASF2, WASF3, WASHC5, WBP4, WDFY3, WDR19, WDR37, WDR54, WDR55, WDR5B, WDR73, WDR81, WDSUB1, WEE1, WFIKKN2, WLS, WNK1, WNT5A, WSB1, WSB2, WSCD1, WWC2, XAF1, XPNPEP1, XPNPEP2, YBX3, YES1, YTHDF1, YWHAQ, ZBTB2, ZBTB20, ZBTB24, ZBTB38, ZBTB43, ZCCHC2, ZCWPW2, ZDBF2, ZDHHC11, ZFHX2, ZFP30, ZFP57, ZFP64, ZFP69B, ZFYVE21, ZFYVE26, ZFYVE9, ZHX2, ZHX3, ZKSCAN3, ZMIZ1, ZMYND11, ZNF100, ZNF132, ZNF133, ZNF14, ZNF141, ZNF160, ZNF197, ZNF214, ZNF221, ZNF227, ZNF248, ZNF25, ZNF250, ZNF275, ZNF280D, ZNF284, ZNF292, ZNF334, ZNF346, ZNF354C, ZNF362, ZNF395, ZNF415, ZNF431, ZNF441, ZNF462, ZNF467, ZNF469, ZNF507, ZNF514, ZNF516, ZNF521, ZNF546, ZNF563, ZNF571, ZNF575, ZNF579, ZNF595, ZNF607, ZNF618, ZNF622, ZNF652, ZNF653, ZNF654, ZNF672, ZNF674, ZNF680, ZNF688, ZNF710, ZNF714, ZNF75D, ZNF771, ZNF780A, ZNF780B, ZNF805, ZNF827, ZNF836, ZNF844, ZNF850, ZNF862, ZNF875, ZNF891, ZNFX1, ZSCAN21, ZSCAN5A, ZSWIM4
